Paper: PMC10020944
Gene lists read by software from the paper's tables and supplementary files (Rummagene). Names were converted to human gene symbols, whatever the organism studied; row order is not kept.

Column: fcimb-13-1062963.nxml--PRR
Genes (9): CD36, TLR9, TLR4, CD14, AIM2, CLEC4E, NLRP3, CD209, MARCO
